Paper: PMC12876320
Gene lists read by software from the paper's tables and supplementary files (Rummagene). Names were converted to human gene symbols, whatever the organism studied; row order is not kept.

Column: mmc6.xlsx-Sheet1-Unnamed_13
Genes (34): ACTG2 ARB2A C8orf89 CAND1 CSGALNACT1 DACT1 DAPK3 DMRT2 ENOX1 EPHA3 ESR1 FURIN GLI3 HAP1 HLCS INSC KANSL1 MUC19 MYH9 MYO18B PAX8 PCSK6 PLCE1 RBFOX2 ROBO2 SCNN1G STK24 TBC1D22A TBC1D5 TBX5 TNC UBE3C ZFP64 ZIC4

Column: mmc6.xlsx-Sheet1-Unnamed_17
Genes (69): ACTG2 AGBL1 ALDH1A2 ARB2A ATRNL1 AXDND1 CAMK4 CCDC136 CDK6 CEACAM20 CFAP70 CNTNAP2 CSGALNACT1 CTNNA2 DAPK3 DENND3 DSCAM ECD ENOX1 EPHA3 ESF1 ESR1 FGF12 FUCA1 FURIN GLI3 GPATCH2 GRIK4 HAP1 HLCS HNF1A INIP JADE2 KIF16B KPNA6 KYAT1 LDHB MSMB MUC19 MYH9 MYO18B NAALADL2 NOP9 NPAS3 NTN1 PCDH15 PLCB1 PLEKHA5 POU2AF1 RBFOX2 RBMS3 RHBDF1 ROR2 RYR2 SCNN1G SEL1L2 SLX4IP STAT4 STK24 SYT16 TBC1D22A TBC1D5 TBX5 TCF12 TOX2 TSPAN8 ZFP64 ZIC4 ZMAT4

Column: mmc8.xlsx-Sheet1-Table_S7_eGenes_validated_as_differentially_expressed_in_this_dataset_with_P_less_than_0_05_and_absolute_fold_change_at_least_1_5
Genes (57): ADCY4 AGAP4 ARHGAP27 ARL17A C11orf24 CAMK4 CCDC136 COL16A1 COX6A1 CSGALNACT1 DAPK3 DHRS1 EPHA3 FAM167B FBLN7 FHL5 FMNL1 FOXN2 FURIN FUT9 GATC GLRX3 HBZ IGHMBP2 INPP5A KANSL1 KIAA0825 KPNA6 LRRC37A LRRC37A2 LTB4R LTB4R2 MAP3K14 MFSD6 MRGPRD MRGPRF MRPL21 NOC3L PLCE1 PLEKHM1 POP5 PROCA1 SCNN1G SH3GLB2 SLF1 SNRNP25 SPMIP1 SPPL2C STX19 TGM1 TMEM234 TXLNA UFL1 USP31 WNT3 ZNF180 ZNF853
